Paper: PMC9251784
Gene lists read by software from the paper's tables and supplementary files (Rummagene). Names were converted to human gene symbols, whatever the organism studied; row order is not kept.

Column: mmc4.xlsx-Total_Clustered_Genes-ABCF1
Caption: Supplementary data 4
Genes (274): ABL1 ACTR8 ADA ADAR ADNP AGL APEX1 APP ARRB1 ASF1A ATIC AURKA BAZ1B BIRC2 BLM BRD7 BRF2 CALCOCO2 CARM1 CBX5 CCNA2 CCNC CCNH CCT6A CDK2 CDK7 CDK9 CDT1 CEP72 CHAF1A CHD7 CIAO1 CIT CITED1 CNOT1 CNOT6 CNOT7 CNOT8 COPS6 CSNK2B CTNNB1 CUL1 CUL5 CUL7 DAP DAPK3 DAXX DBF4 DDIT3 DDX1 DDX20 DHCR7 DHX9 DICER1 DTL DUSP4 DYNLL1 E2F1 E2F5 EDC3 EEF1A1 EEF1B2 EEF1E1 EEF2 EIF2B1 EIF2S1 EIF3B EIF3C EIF3F EIF3I EIF4G1 EP300 EPRS1 ESR1 ESR2 ESRRG FADS1 FBXW7 FOXC1 FOXM1 GMPS GTF2B GTF2E2 GTF2F1 GTF2F2 GTF2H3 HDAC1 HMGA1 HNRNPA1 HNRNPA3 HNRNPC HNRNPD HNRNPU HNRNPUL1 HSPA5 HSPD1 IL16 ILF2 INO80C INSIG1 INSIG2 JUN KAT2B KCTD1 KCTD5 LCK LDHB LMO3 LSM3 MAPK1 MAPK14 MCM2 MCM4 MCM7 MED31 MED6 NARF NBN NCOR1 NFKB1 NFYA NFYC NPM1 NR3C1 NUP54 NUP62 PABPC1 PAN2 PAPOLA PARP1 PCBP2 PCNA PFDN5 PIAS2 PIK3R1 PML POLA1 POLR2C POLR2D POLR2E POLR2G POLR3C PPARG PPP2CA PPRC1 PRKAA2 PRKDC PRMT5 PRPF6 PRPF8 PSAT1 PSIP1 PSMA2 PSMA3 PSMB1 PSMC2 PSMC4 PSMC6 PSMD1 PSMD10 PSMD12 PSMD14 PSMD4 PTOV1 PTTG1 PUF60 RAD18 RAE1 RALY RARA RBBP4 RBMX RBX1 RELB RNF14 RNF4 RPA1 RPA2 RPA3 RPL10A RPL10L RPL13A RPL14 RPL15 RPL18 RPL18A RPL27A RPL29 RPL32 RPL36 RPL37A RPL4 RPL5 RPL6 RPL9 RPLP0 RPN1 RPS11 RPS12 RPS16 RPS18 RPS20 RPS23 RPS24 RPS25 RPS27A RPS29 RPS3 RPS3A RPS4X RPS5 RPS7 RPS9 RRN3 RXRA SAE1 SDHB SF3A1 SKP1 SLC25A5 SLC25A6 SMAD2 SMAD3 SMAD4 SMARCC1 SMURF2 SNAPC4 SND1 SNRPB2 SNRPD1 SON SREBF2 SSRP1 STAT2 STAT3 SUMO3 SUPT16H SUPT5H SUV39H1 SYK TAF10 TAF1C TAF4 TAF5 TARBP2 TARDBP TBK1 TBP TCEA1 TCF3 TCP1 TFDP1 TFDP2 THRA TNPO1 TOMM20 TOMM7 TOP1 TP53 TPT1 TRIM23 TUBA1C TWIST1 UBC UBE2I UPF1 VHL WDR5 XRN2 YY1AP1 ZNF19 ZNF197 ZNF70 ZNF709

Column: mmc4.xlsx-Light_Blue-Genes
Caption: Supplementary data 4
Genes (79): ABCF1 ARRB1 AURKA BLM BRF2 CBX5 CDK2 CDK9 CEP72 CIAO1 CIT CITED1 CTNNB1 CUL5 CUL7 DAP DAPK3 DDX1 DDX20 DTL EIF2S1 EIF3B EIF4G1 EPRS1 FOXC1 HNRNPA1 HNRNPC HNRNPUL1 HSPA5 IL16 ILF2 JUN KCTD5 MCM2 MCM4 MCM7 NARF NFYC NUP54 PARP1 PCBP2 PFDN5 POLA1 POLR2D POLR2G POLR3C PPRC1 PRKDC PRPF6 PRPF8 PSIP1 PSMC4 RAE1 RALY RBMX RELB RPA3 RPL18A RPL27A RPL5 RPS16 RPS5 RPS9 RRN3 SAE1 SLC25A6 SNAPC4 SNRPB2 SNRPD1 SUPT16H SUPT5H SUV39H1 TAF1C TARDBP TCF3 THRA TOMM20 TOMM7 TOP1

Column: mmc4.xlsx-Dark_Yellow-Genes
Caption: Supplementary data 4
Genes (119): ACTR8 ADA ADAR ADNP AGL ASF1A ATIC BIRC2 CALCOCO2 CCNC CCNH CCT6A CDK7 CHD7 CNOT1 CNOT6 CNOT7 CNOT8 COPS6 DAXX DHCR7 DICER1 DUSP4 E2F5 EDC3 EEF1B2 EEF1E1 EEF2 EIF2B1 ESR1 ESR2 ESRRG FADS1 GMPS GTF2E2 HNRNPA3 HNRNPU HSPD1 INSIG1 INSIG2 KAT2B KCTD1 LDHB LMO3 LSM3 MED31 NCOR1 NFKB1 NFYA NR3C1 PABPC1 PAN2 PIAS2 PIK3R1 PPARG PPP2CA PRKAA2 PSAT1 PSMA2 PSMB1 PSMC2 PSMC6 PSMD1 PSMD12 PSMD14 PTOV1 RAD18 RARA RBX1 RNF14 RPL10A RPL10L RPL13A RPL14 RPL15 RPL18 RPL29 RPL32 RPL36 RPL37A RPN1 RPS11 RPS12 RPS18 RPS23 RPS24 RPS25 RPS27A RPS29 RPS3 RPS7 SDHB SKP1 SLC25A5 SMARCC1 SMURF2 SON SREBF2 STAT2 TAF4 TAF5 TARBP2 TBK1 TBP TCEA1 TCP1 TFDP1 TFDP2 TNPO1 TPT1 TRIM23 TWIST1 UPF1 VHL YY1AP1 ZNF19 ZNF197 ZNF70 ZNF709

Column: mmc4.xlsx-Green-Genes
Caption: Supplementary data 4
Genes (26): APEX1 CARM1 CCNA2 CHAF1A DBF4 DHX9 E2F1 EIF3C EIF3I FOXM1 GTF2B GTF2F2 HDAC1 HNRNPD POLR2C POLR2E PSMD4 PTTG1 PUF60 RBBP4 RPA1 RPA2 SSRP1 TAF10 TUBA1C WDR5

Column: mmc4.xlsx-Orange-Genes
Caption: Supplementary data 4
Genes (25): APP BAZ1B BRD7 CUL1 DDIT3 DYNLL1 EEF1A1 EP300 FBXW7 GTF2H3 HMGA1 INO80C MAPK1 MAPK14 PAPOLA PSMD10 RNF4 RPL4 RPLP0 RPS4X SMAD4 SND1 STAT3 SUMO3 UBC

Column: mmc4.xlsx-Dark_Grey-Genes
Caption: Supplementary data 4
Genes (15): ABL1 CDT1 CSNK2B EIF3F GTF2F1 LCK NPM1 NUP62 PRMT5 RXRA SF3A1 SMAD3 SYK TP53 UBE2I

Column: mmc4.xlsx-Pink-Genes
Caption: Supplementary data 4
Genes (11): MED6 NBN PCNA PML PSMA3 RPL6 RPL9 RPS20 RPS3A SMAD2 XRN2

Column: mmc3.xlsx-Chr_1-gene_symbol
Caption: Supplementary data 3
Genes (79): ADAR AGL AHCTF1 ARHGEF11 ARID4B BCL10 C1QB CD244 CD247 CD48 CDC20 DDX20 DHX9 DTL EIF3I EPRS1 ESRRG FBXO6 GADD45A GNG12 GTF2B HDAC1 HDGF HIPK1 HNRNPR HNRNPU ILF2 ITGB3BP IVNS1ABP JUN LCK LMNA MAGOH MAPKAPK2 MRPS14 MYCBP NEK2 NFYC PARP1 PGM1 PHGDH PNRC2 POLR3C PRKAA2 PRKAB2 PSMA5 PSMB2 PSMB4 PSMD4 RBBP4 RBM8A RPA2 RPL11 RPL5 RPS8 SDHB SETDB1 SF3A3 SF3B4 SFPQ SLC16A1 SNRPE SPEN SUSD4 TAF12 TAF13 TAF1A TARDBP TOMM20 TPR TRIM11 TRIM33 UBE2U UBR4 UCHL5 VCAM1 WDR77 YBX1 YY1AP1

Column: mmc3.xlsx-Chr_2-gene_symbol
Caption: Supplementary data 3
Genes (35): ATF2 ATIC CIAO1 CREB1 DDX1 DYNC1I2 EEF1B2 EIF2AK2 EIF5B EPC2 ERCC3 GTF3C3 HNRNPA3 HOXD3 HSPD1 INSIG2 MCM6 MSH6 MYCN NDUFS1 PDIA6 POLR1B POLR2D PSMD1 PSMD14 RPL31 RPL37A RPS27A RPS7 STAT1 SUMO1 TAF1B TUBA4A XPO1 ZNF638

Column: mmc3.xlsx-Chr_3-gene_symbol
Caption: Supplementary data 3
Genes (40): ACTR8 AP2M1 ATR CTNNB1 DLG1 EIF4G1 GMPS GSK3B GTF2E1 HLTF KAT2B KLF15 KPNA1 LSM3 MCM2 NCBP2 NR2C2 OGG1 PPARG PSMD2 PSMD6 RAD18 RFC4 RPL14 RPL15 RPL24 RPL29 RPL32 RPN1 RPSA SEC13 SMARCC1 SOX2 TFDP2 TSEN2 UBA5 UBE2E1 VHL XRN1 ZNF197

Column: mmc3.xlsx-Chr_4-gene_symbol
Caption: Supplementary data 3
Genes (22): ADD1 CCNA2 EGF EIF4E FBXW7 HNRNPD IL2 ING2 IRF2 LIN54 MED28 MRPL1 NFKB1 NUP54 PPAT RNF4 RPL9 RPS3A SAP30 SH3BP2 SMARCAD1 UBE2D3

Column: mmc3.xlsx-Chr_5-gene_symbol
Caption: Supplementary data 3
Genes (35): CCNB1 CCNH CCT5 CDK7 CEP72 CNOT6 CNOT8 DAP DOCK2 HDAC3 HNRNPA0 HNRNPH1 HSPA9 LCP2 NDUFA2 NDUFS4 NPM1 NR3C1 PFDN1 PIK3R1 PPP2CA PTTG1 RAD1 RAD50 RNF14 RPL37 RPS14 RPS23 SKP1 TERT TNPO1 TRIM23 UBE2B UBE2D2 XRCC4

Column: mmc3.xlsx-Chr_6-gene_symbol
Caption: Supplementary data 3
Genes (41): ABCF1 ASF1A BMP6 CCNC CDKN1A CSNK2B CUL7 DAXX EEF1A1 EEF1E1 ESR1 FOXC1 FYN GMNN HDAC2 HMGA1 HSP90AB1 MAPK14 MCM3 MDC1 MED23 MRPL14 MRPL2 MYB NFYA NUP43 POLR1C PRDM1 PSMB1 RIPK1 RPL10A RPS10 RPS12 RPS18 SRPK1 SUPT3H TBP TCP1 TRIM27 TUBB XPO5

Column: mmc3.xlsx-Chr_7-gene_symbol
Caption: Supplementary data 3
Genes (31): ACTB BAZ1B CAV1 CCT6A COPS6 CUL1 DBF4 EGFR EIF3B EZH2 GNGT1 HNRNPA2B1 IGF2BP3 INSIG1 MCM7 MDH2 MET POLR2J PSMA2 PSMC2 RPA3 SMO SMURF1 SND1 TAF6 TOMM7 TRRAP TWIST1 WASL ZKSCAN1 ZYX

Column: mmc3.xlsx-Chr_8-gene_symbol
Caption: Supplementary data 3
Genes (36): BLK BRF2 CHD7 CNOT7 COPS5 CTSB CYC1 DUSP4 E2F5 EEF1D EXOSC4 GTF2E2 LYN MCM4 MRPL13 MYC NBN PABPC1 PINX1 POLR3D PRKDC PTK2 PTK2B PUF60 RAD21 RB1CC1 RPL30 RPL7 RPL8 RPS20 RUNX1T1 TCEA1 TERF1 TNFRSF10A YWHAZ ZNF34

Column: mmc3.xlsx-Chr_9-gene_symbol
Caption: Supplementary data 3
Genes (27): ABCA1 ABL1 CDK9 CDKN2A CREB3 ENG GRIN1 HNRNPK HSPA5 MRPL41 NCBP1 NFX1 NUDT2 NUP214 PSAT1 PSIP1 PSMB7 RPL12 RPL7A RXRA SET SNAPC4 SYK TGFBR1 TXN WDR5 XPA

Column: mmc3.xlsx-Chr_10-gene_symbol
Caption: Supplementary data 3
Genes (16): BMI1 CREM CUL2 ECHS1 EIF3A FAS PARD3 PPRC1 PRKCQ RPS24 SIRT1 TAF5 UBE2D1 UPF2 VIM ZMYND11

Column: mmc3.xlsx-Chr_11-gene_symbol
Caption: Supplementary data 3
Genes (52): AIP ARRB1 BANF1 BIRC2 BRMS1 CBL CCND1 CHEK1 CREB3L1 CTSD CUL5 CWC15 DDB1 DHCR7 DLAT DLG2 EIF3F ESRRA FADD FADS1 FEN1 FOSL1 GRM5 GTF2H1 HSPA8 IGF2 KCNA4 MED17 MRPL11 MRPL23 MYOD1 NXF1 OTUB1 POLR2G PPP1CA PRDX5 PSMA1 PSMC3 RPL27A RPLP2 RPS13 RPS25 RPS3 SF1 SSRP1 SYVN1 TAF10 TALDO1 TEAD1 TSG101 USP2 WT1

Column: mmc3.xlsx-Chr_12-gene_symbol
Caption: Supplementary data 3
Genes (56): AEBP2 ANAPC5 ATF7IP ATP2A2 BAZ2A BCAT1 CBX5 CCT2 CD4 CDK2 CIT CLIP1 CPSF6 DDIT3 DDX54 DYNLL1 EIF2B1 ERC1 FOXM1 GAPDH GRIN2B GTF2H3 HNRNPA1 HSP90B1 LDHB LMO3 MCRS1 MDM2 MED21 NFYB NR2C1 NR4A1 NUP107 PAN2 PCBP2 PFDN5 PPP1CC PTPN11 PTPN6 RAN RECQL RPL6 RPLP0 SENP1 SNRPF SP1 STAT2 SUDS3 TARBP2 TBK1 TEAD4 TNFRSF1A TUBA1A TUBA1C UBC UBE2N

Column: mmc3.xlsx-Chr_13-gene_symbol
Caption: Supplementary data 3
Genes (11): CUL4A GTF2F2 ING1 IPO5 MYCBP2 RB1 RPL21 TFDP1 TPT1 TSC22D1 ZMYM2

Column: mmc3.xlsx-Chr_14-gene_symbol
Caption: Supplementary data 3
Genes (26): AKT1 APEX1 BAZ1A BRMS1L CALM1 DICER1 EIF2B2 EIF2S1 ESR2 GTF2A1 HIF1A HNRNPC MED6 NFKBIA PAPOLA PNN PRMT5 PSMA3 PSMA6 PSMB5 PSMC6 RPL10L RPS29 SUPT16H YY1 ZFP36L1

Column: mmc3.xlsx-Chr_15-gene_symbol
Caption: Supplementary data 3
Genes (17): ACAN ANP32A BLM EDC3 IL16 MKRN3 MRPS11 NR2E3 PML RAB27A RAD51 RPL4 RPLP1 RPS17 SHF SIN3A SMAD3

Column: mmc3.xlsx-Chr_16-gene_symbol
Caption: Supplementary data 3
Genes (40): ACD BRD7 CD19 CDT1 CNOT1 CREBBP CSNK2A2 E2F4 EEF2K EIF3C EXOSC6 FANCA FUS GTF3C1 KCTD5 MAPK3 NDUFB10 NUDT21 PALB2 PARD6A PDPK1 PLK1 POLR2C PRMT7 RNPS1 RPL13 RPS15A RPS2 RRN3 SF3B3 SRCAP TAF1C TERF2 TERF2IP TRADD UBE2I USP7 ZNF19 ZNF319 ZNF646

Column: mmc3.xlsx-Chr_17-gene_symbol
Caption: Supplementary data 3
Genes (67): ANAPC11 AP2B1 BPTF BRCA1 C1QBP CALCOCO2 CD79B CHD3 DDX5 DLG4 DYNLL2 EFTUD2 EIF4A1 EIF4A3 ERN1 FOXK2 GRB2 HGS ITGB3 JMJD6 KAT2A KPNA2 KPNB1 MAP2K6 MAP3K3 MED11 MED31 MRPL12 NARF NCOR1 NLK NMT1 NPEPPS NSD2 POLR2A PRKCA PRPF8 PSMB6 PSMC5 PSMD11 PSMD12 PSME3 PYCR1 RAD51C RARA RECQL5 RPA1 RPL19 RPL23 RPL23A RPL26 RPL38 SIRT7 SKAP1 SMURF2 SNF8 STAT3 SUMO2 SUPT4H1 SUPT6H THRA TP53 TSEN54 UBB USP22 YWHAE ZFP3

Column: mmc3.xlsx-Chr_18-gene_symbol
Caption: Supplementary data 3
Genes (14): BCL2 CNDP2 CTDP1 INO80C KCTD1 PIAS2 RBBP8 RNMT RPL17 SMAD2 SMAD4 SMAD7 SNRPD1 WDR7

Column: mmc3.xlsx-Chr_19-gene_symbol
Caption: Supplementary data 3
Genes (60): ARHGEF1 BAX BRD4 CALR CARM1 CD79A CDC34 CEBPG CHAF1A CRTC1 DAPK3 DHPS DNMT1 EEF2 GTF2F1 HNRNPUL1 KHSRP LDLR MRPL4 NUP62 POLR2E PPP2R1A PRKACA PRKCG PSMC4 PTOV1 RAD23A RELB RPL13A RPL18 RPL18A RPL28 RPL36 RPS11 RPS15 RPS16 RPS19 RPS28 RPS5 RPS9 SAE1 SIRT2 SNRPA SNRPD2 SUPT5H TCF3 TFPT TGFB1 TRIM28 UBA52 UPF1 USF2 VAV1 ZFP36 ZNF45 ZNF473 ZNF557 ZNF581 ZNF615 ZNF709

Column: mmc3.xlsx-Chr_20-gene_symbol
Caption: Supplementary data 3
Genes (27): ACTR5 ADA ADNP AURKA BMP7 CDC25B CSNK2A1 E2F1 EIF2S2 MYBL2 NCOA6 PCNA PFDN4 PLCG1 POLR3F PRPF6 PSMA7 PSMF1 RAE1 RALY RBL1 RBM39 SNRPB2 SRC TAF4 TOP1 XRN2

Column: mmc3.xlsx-Chr_22-gene_symbol
Caption: Supplementary data 3
Genes (15): AP1B1 ASCC2 DRG1 EP300 IL2RB MAPK1 NUP50 RBX1 RPL3 SF3A1 SREBF2 UBE2L3 XBP1 XRCC6 ZNF70

Column: mmc3.xlsx-Chr_X-gene_symbol
Caption: Supplementary data 3
Genes (29): AR ATRX CITED1 DKC1 FOXO4 HCFC1 HDAC6 NDUFB11 NONO NR0B1 PHF6 POLA1 PSMD10 RBMX RPL10 RPL36A RPS4X RPS6KA3 RPS6KA6 SLC25A5 SLC25A6 SUV39H1 TAF1 TBL1X TSC22D3 TSPYL2 UBA1 UPF3B WAS
